Paper: PMC4582714
Gene lists read by software from the paper's tables and supplementary files (Rummagene). Names were converted to human gene symbols, whatever the organism studied; row order is not kept.

Column: 13567_2015_Article_246.nxml--Unnamed_0
Caption: each population were assessed and only used if the purity was above 85% (Table **2**)  Details of the oligonucleotides used in the RT-qPCR analysisCCR2CD14CD16ACD163CD115CX3CR1CHAMP1
Genes (6): CX3CR1 CSF1R CD163 CD14 CHAMP1 CCR2
